Paper: PMC6454857
Gene lists read by software from the paper's tables and supplementary files (Rummagene). Names were converted to human gene symbols, whatever the organism studied; row order is not kept.

Column: fimmu-10-00639.nxml--Gene
Caption: (pSS) (47, 48). Recent studies have reported that circRNAs are involved in autoimmune diseases (**Table 1**)  Summary of circRNAs associated with autoimmune diseasesSUSD1PIKFVVEHSDL2MRPS5CDC27CDR1GADD45AEHD2C15orf41EPS15ERN1IBTKANXA2GSDMBHLA-CRAD18CCNYL1
Genes (15): ANXA2, CCNYL1, CDC27, CDIN1, EHD2, EPS15, ERN1, GADD45A, GSDMB, HLA-C, HSDL2, IBTK, MRPS5, RAD18, SUSD1
